Paper: PMC10238847
Gene lists read by software from the paper's tables and supplementary files (Rummagene). Names were converted to human gene symbols, whatever the organism studied; row order is not kept.

Column: mmc2.xlsx-Fig3A_231-PA_vs_231-DR_x000a_RNA-seq-ID; mmc2.xlsx-Fig3A_231-PA_vs_231-DR_x000a_RNA-seq-Symbol
Genes (302): ACSS1, ADAMTS14, ADAMTS16, ADAMTS9, ADGRE2, ADRB2, AIFM3, AKR1C1, ALDOC, ANK1, ANKRD33B, ANKRD6, ANO9, APBA1, APBA2, ARHGAP22, ARHGAP4, ARMCX1, ASPRV1, ATP8A1, AXIN2, AZGP1, BCAN, BCAT1, BICC1, BICDL1, BNIP3, C1orf116, C3, CA12, CA13, CA9, CALB1, CALB2, CCDC80, CCN1, CCN2, CCRL2, CD109, CD22, CD44, CD74, CD8A, CDK14, CDK18, CEMIP, CGNL1, CH25H, CHST6, CLGN, CLIP4, CLMP, COL4A1, COL8A1, COL9A3, CPA4, CRB2, CREB3L1, CRIP1, CRYBG2, CSF1, CSF2, CTSL, CXCL1, CXCL2, CXCL8, CYP1A1, CYP1B1, CYP26B1, CYP2U1, CYP3A5, DENND1C, DEPDC7, DLC1, DNAH2, DNAJA4, DPYD, DUSP10, DYSF, EBI3, EGFR, EGR1, EHD2, ELAPOR1, ENC1, ENTPD8, EPAS1, EPCAM, EPPK1, ESAM, ESRP2, EVA1A, EVI2A, F10, F3, FA2H, FAM133A, FAM171A1, FAM171B, FBXO32, FGF1, FIBCD1, FKBP10, FKBP1B, FLG, FLNC, FOCAD, FOLR1, FRK, FZD7, G0S2, GAL3ST1, GALNT10, GFPT2, GGT7, GJB4, GLS2, GNAO1, GNAZ, GNB4, GPAT2, GPNMB, GPR161, GPR68, GPX3, GRB10, GREB1, GRIK2, GSTO2, HDAC9, HECW2, HMOX1, HNF4A, HOXB4, HOXB8, HSPB8, HTRA3, HYI, ICAM1, IFI27, IFIT3, IL20RA, IL7R, INHBB, ITGA7, ITGB4, KCNJ15, KCTD12, KRT17, LAT, LDAF1, LGR6, LLGL2, LOXL2, LPAR5, LYPD6, MACROH2A2, MAOB, MAP1B, MAP7, MCF2L, MECOM, MFNG, MISP3, MLXIPL, MPP1, MRC2, MSI2, MT1E, MYB, MYH7B, MYO15B, MYO1D, MYO5B, NAV3, NEBL, NHS, NIPAL2, NKD1, NLRP1, NMNAT2, NOTUM, NRP1, NRROS, NTNG2, NTSR1, NUP210, PAG1, PANX2, PAPSS2, PARVB, PCDHB10, PCDHB16, PCDHB2, PCDHB9, PCDHGB2, PCSK6, PDGFC, PDZK1, PHLDB2, PHYHD1, PLAT, PLAU, PLEKHB1, PLEKHG6, PLXNB1, PNMA2, PPL, PRKAR2B, PRKCH, PRKG2, PROCR, PRSS23, PTGFRN, PTPN6, PTPRG, RAB11FIP4, RAB17, RAB27B, RAB31, RAB34, RASGRF1, RBM20, RBMS3, RCOR2, RFLNB, RFTN1, RGPD2, RNF43, ROBO1, ROR1, RRAD, S100P, SACK1H, SAMD9L, SBSPON, SCNN1A, SEMA3A, SEMA3B, SEMA4G, SERPINE1, SERPINF1, SESN3, SH3RF3, SHF, SLC16A1, SLC16A2, SLC19A1, SLC37A2, SLC47A1, SLC52A3, SLC7A8, SMIM22, SORL1, SOX4, SP140, SPHK1, SPINT1, SPN, SPNS2, SPNS3, SPON2, SRGN, ST14, STC2, SULT1A1, SYDE1, SYNM, SYT1, SYTL1, TET1, TFPI2, TH, THBS1, THSD4, TINCR, TJP3, TLN2, TMC4, TMEM200B, TMEM236, TMEM45B, TMLHE, TMPRSS2, TMT1B, TNIK, TNS4, TRAF1, TRIM10, TRIM29, TRIM6, TRIP6, TRPS1, TSPAN13, VWA2, WDR72, ZC3H12C, ZNF114, ZNF426, ZNF548, ZNF585B, ZNF844

Column: mmc2.xlsx-Fig3A_ATP6V0A1_Co-IP_x000a_TAP_MS-Gene_Name
Genes (78): ACTB, AFG2A, ALB, ANK3, ANXA2, ARAP1, ATP1A1, ATP1A4, ATP2A3, ATP2B2, ATP5F1A, ATP5F1B, ATP6V0D1, ATP6V1A, ATP6V1B2, ATP6V1C1, ATP6V1D, BRSK2, CCDC177, CCHCR1, COL4A4, CSF2RB, CSHL1, CSTA, DCD, DDN, DSC1, DSG1, DSP, DYRK2, EIF3J, ELFN1, FABP5, FLG2, HBB, HRNR, ITPRID2, JUP, KCNJ15, KPRP, KRT1, KRT10, KRT14, KRT16, KRT17, KRT19, KRT2, KRT5, KRT6C, KRT7, KRT8, KRT9, LMNA, MYO1C, NUMA1, OGT, P4HB, PDS5B, PLA2R1, PLEC, RAG2, RIMS1, RPS7, S100A7, S100A8, SACK1B, SBSN, SEC14L6, SEMG1, SERPINA12, SERPINB12, SERPINB3, TLR5, TMPO, TRIM21, VAT1, WDFY4, ZNF195

Column: mmc2.xlsx-Fig3A_GES155478-Gene
Genes (527): ABI3BP, ABT1, ACOT12, ACTL7B, ADAM28, ADH6, ADRA2B, AEBP1, AFAP1L1, AGMO, AHI1, AHRR, ALG11, ANKIB1, ANKRD62, AP3B1, APAF1, APOM, AQP9, ARHGEF25, ARL14, ARL14EP, ARRDC5, ASB11, ASB12, ASCL3, ATF7IP2, ATG2B, ATP6V1A, B3GNT5, BAZ1A, BDH1, BECN1, BEND7, BICRAL, BLZF1, BMP6, BRMS1L, BROX, BZW1, C10orf88, C11orf87, C2orf69, C4orf33, CA12, CAB39L, CARNS1, CBR3, CBX3, CCDC191, CCDC25, CCDC89, CCL1, CCL20, CCL27, CCNG1, CCSAP, CD1A, CD34, CD5L, CD79B, CDC40, CDC42SE2, CDC5L, CENPU, CEP20, CEP350, CEP68, CERT1, CFAP74, CHIA, CHRNA10, CHRNA2, CHRNA4, CHRNB3, CLCN5, CLIP1, CLN8, CLRN2, CNGA4, CNMD, CNPY4, CNTN1, COL8A2, CORO2B, CPEB3, CREG1, CST1, CTAG2, CYP2F1, DEF6, DHX36, DIO3, DIP2B, DIPK1A, DMTN, DMXL2, DNAJB5, DNAJB9, DNAJC24, DNAJC8, DPM1, DPP8, DPPA5, DTX3L, DUSP5, DYM, EFCAB6, EID2B, EIF3E, ELAPOR2, EMCN, ENTREP2, ERFE, ERO1A, ERP27, ETFBKMT, EXOC8, FAM110B, FAM151A, FAM3D, FAT2, FAT4, FBN3, FBXO28, FILIP1L, FKTN, FNBP1L, FNDC8, FOXD3, FOXD4, FOXR1, FPR3, FRMD1, FSCN3, FXR1, G3BP2, GAB4, GAST, GCOM1, GDI2, GDNF, GDPD3, GEM, GJA9, GLRA3, GNG3, GNPNAT1, GNPTAB, GOLM2, GPALPP1, GPD1L, GPM6A, GRXCR1, GSX1, GTF2E1, GTPBP4, HACD2, HDAC2, HDHD3, HECTD2, HMGCR, HMGXB3, HNRNPC, HSF2BP, HTR1A, ID4, IFNGR1, IGFALS, IL16, IL21, ILDR1, INTS8, IQCF1, IREB2, ITGAL, ITLN1, IYD, JAG1, JAKMIP3, JHY, JSRP1, KANSL1L, KAZN, KCNJ15, KCNJ4, KCTD4, KERA, KIF24, KIF5B, KIR3DL2, KIZ, KLHDC7B, KLHL13, KLHL29, KLHL34, KPNA4, KRCC1, KRT5, L2HGDH, LCE2D, LCORL, LDHC, LEAP2, LIAS, LIN54, LNPK, LPGAT1, LRIG2, LRIT1, LRP1B, LRP2, LRRC10B, LRRC15, LRRC37A3, LRRC66, LSS, LYPD4, MAGEA8, MAGI2, MAGT1, MAPK9, MARCKS, MBOAT2, ME1, MESP1, MFAP3L, MFAP4, MFAP5, MFSD6L, MIA2, MID1, MINDY2, MIOS, MIPEP, MOBP, MOGAT2, MORF4L2, MOSPD2, MRPL1, MRPL19, MS4A6A, MSANTD1, MSR1, MSX2, MTCH2, MTIF3, MTNAP1, MTPAP, MUC16, MXRA5, MYBPC1, MYBPHL, MYO9A, NAMPT, NANOS3, NASP, NBEA, NBN, NBPF9, NBR1, NDUFV1, NECAB2, NET1, NEU2, NIN, NIPSNAP3A, NLRP3, NLRP8, NME5, NMRK1, NOVA2, NPHS2, NPY, NR1D2, NSG2, NTF3, NUTM2G, OARD1, OBI1, ODF2L, OR12D3, OR13C5, OR13D1, OR1C1, OR2T27, OR5D16, OR5P2, OR7C2, OR8H3, ORC4, OTP, OTUD6B, P4HA3, PABPC4L, PAG1, PAIP2, PAK2, PALS1, PARD3B, PARG, PCDH19, PCF11, PCM1, PDE1C, PDE7A, PDIA6, PFKFB1, PGLYRP3, PGM2, PGM3, PHC3, PHF20L1, PHIP, PHYHIP, PICALM, PID1, PIK3C3, PLET1, PLPP4, POC1B-GALNT4, POC5, POLR3F, PON1, POU5F1B, PPFIA3, PPM1B, PPP2CA, PPP2R3C, PPP4R2, PRAMEF8, PRELID2, PRKCE, PRSS54, PRY2, PTAR1, PTEN, PTK2, PTPN4, PTPRJ, PYGM, RAB3GAP1, RAB9B, RAD21, RAD54B, RALGAPA2, RAP1B, RAP2A, RAPGEF4, RASA2, RGPD5, RGS8, RIC1, RIDA, RIOK2, RIOK3, RIPK3, RLBP1, RLF, RNF168, RNMT, ROCK1, RPS4Y1, RSRC1, RTL1, RTP5, RUFY2, RUNDC1, RUNX1T1, RXFP3, SASH1, SATB1, SCAF8, SCAMP1, SCAND3, SCCPDH, SCN4B, SCP2, SEC24B, SEH1L, SELENOP, SELP, SEMA4F, SEMA5B, SENP5, SENP6, SERPINA11, SERPINA4, SERPINB11, SERTAD2, SETD7, SGO2, SLC16A7, SLC22A15, SLC22A2, SLC24A5, SLC25A18, SLC25A21, SLC25A36, SLC28A1, SLC30A5, SLC35A3, SLC3A1, SLC51B, SLC5A11, SLFN5, SLIT1, SLITRK4, SMIM15, SNX6, SOD3, SOWAHB, SPACDR, SPESP1, SPON2, SPTBN5, SPTLC1, SRD5A2, SRSF8, SSMEM1, STAG1, SULT1C2, SVIP, SYCP3, SYT9, TAF7L, TAL1, TAOK1, TAS2R19, TBC1D14, TBCCD1, TCF19, TCN2, TDP2, TENM2, THAP1, THG1L, TIGD2, TLR4, TM9SF3, TMED7-TICAM2, TMEM106A, TMEM236, TMEM54, TMEM67, TMTC2, TMX1, TNKS2, TOP2B, TPH2, TRAPPC9, TREM1, TRHR, TRIB3, TRIM34, TRIM68, TRIM71, TRPC7, TSC1, TTC8, TUSC1, UBE2N, UBQLN2, UBXN4, UPF2, USP12, USP17L25, USP34, USP38, USP46, UST, VIRMA, VPS13C, VPS41, VPS54, VSIG1, WARS2, WDFY1, WDR44, WDR75, WFDC8, WNT2B, WWP1, YIPF4, YPEL2, YTHDF3, ZCCHC7, ZFAND6, ZNF121, ZNF134, ZNF251, ZNF260, ZNF267, ZNF280D, ZNF283, ZNF292, ZNF383, ZNF385C, ZNF385D, ZNF419, ZNF449, ZNF497, ZNF518A, ZNF564, ZNF570, ZNF572, ZNF573, ZNF596, ZNF605, ZNF638, ZNF658, ZNF664, ZNF699, ZNF726, ZNF732, ZNF740, ZNF768, ZNF800, ZNF804A, ZNF804B, ZNF823, ZNF830, ZNF888, ZNF91, ZSCAN29, ZYG11B, ZZZ3

Column: mmc2.xlsx-Fig_S4_231-NC_vs_231-OE_x000a_RNA-se-gene_id
Genes (753): A2ML1, AACS, ABCA4, ABCC11, ABCC12, ABCC3, ABCG1, ABHD15, ABHD4, ACADL, ACHE, ACKR2, ACOX1, ACP2, ACSF3, ACSL5, ACTG1, ACTN1, ACVR2B, ADCY5, ADGRG2, ADGRL2, ADHFE1, ADORA1, AEBP1, AGAP3, AIF1L, AIG1, AKR1B1, ALDH1A3, ALPP, ANGPTL4, ANK2, ANK3, ANKDD1A, ANKRD46, ANXA1, ANXA11, ANXA3, ANXA8, ANXA8L1, ANXA9, APCDD1, APOL3, APOL6, ARHGAP28, ARHGAP40, ARHGAP5, ARHGDIB, ARHGEF16, ARHGEF2, ARID5B, ASF1A, ASL, ASRGL1, ASS1, ATAD3C, ATF3, ATG9B, ATP1A3, ATP2B1, ATP5MF, ATP6V0A1, ATP6V1B2, ATP6V1C1, ATP6V1G1, ATP8A1, AURKC, AZIN1, B4GALNT3, BATF, BBS5, BCAS4, BCL2L11, BEX2, BFSP1, BHLHE40, BICD2, BLNK, BMP1, BMP3, BMPR2, BOK, BORCS7, BPGM, BTBD19, BTN3A2, C11orf86, C12orf57, C19orf33, C1QTNF1, C1QTNF6, C20orf204, C2CD2L, C4BPB, CA9, CACNG4, CALD1, CAMP, CANX, CAPN8, CAPNS1, CASP14, CAV1, CAVIN1, CBS, CCDC146, CCDC3, CCDC71L, CCDC9B, CCNE1, CD163L1, CD22, CD44, CD47, CD81, CD99L2, CDCA4, CDH5, CDK5RAP3, CDKN2AIP, CDKN3, CEBPD, CELF3, CELSR2, CEMIP2, CFL2, CHAC2, CHLSN, CHODL, CHST3, CILK1, CIRBP, CIROZ, CKAP2, CLDN1, CLEC18B, CLIC4, CNNM2, COL12A1, COL13A1, COL16A1, COL18A1, COL4A2, COL5A1, COL5A2, COL9A2, COX10, COXFA4L2, COXFA4L3, CPAP, CPS1, CRABP2, CRACR2B, CREB3L1, CRHR2, CRIM1, CRISP2, CRLF3, CROCC2, CSAD, CSF1R, CSF3R, CSMD1, CSPG4, CSRNP1, CTSS, CTTNBP2NL, CUEDC1, CUX1, CYB5R2, CYTH3, DAB2, DARS1, DCLK2, DCST1, DEGS2, DEPP1, DGAT2, DGKQ, DIO2, DMKN, DNAJA4, DNAJB13, DNAJC19, DOCK8, DOK7, DRAM1, DTX3L, DUSP4, DUSP6, DYNC2H1, DYSF, DZANK1, E2F5, EDARADD, EDN2, EEF1B2, EEIG2, EFEMP1, EFHC1, EGFR, EIF2AK1, EIF3E, EIF3H, EIF5B, ELAPOR1, ELF4, ELFN2, EMB, EMC2, EMC9, ENPP1, ENTPD2, ENTPD3, EP300, EPHA4, ERP27, ETS1, ETV4, ETV7, EXT1, F3, F7, FA2H, FAH, FAHD2B, FAM110C, FAM131B, FAM151B, FAM156A, FAM156B, FAM169A, FAM219B, FAM221B, FAM241A, FAM53A, FAM78A, FASN, FBLIM1, FBLN1, FBXO32, FBXO34, FCHSD2, FGD3, FGF1, FGF21, FGFR1, FKBP10, FLNA, FMNL2, FN1, FNBP4, FOLR1, FOXO3, FOXRED2, FSCN1, FSTL1, FTH1, FUT3, FXYD5, GABARAPL1, GABBR2, GABRP, GADD45G, GATA3, GBGT1, GBP1, GBP2, GCLM, GJC2, GLT8D2, GMPR2, GNA13, GNAQ, GOLGA8B, GOLT1A, GPCPD1, GPNMB, GPR161, GPR37L1, GPRC5A, GPRC5C, GRAMD1A, GRAMD1B, GRB10, GRHPR, GRK5, GSTP1, GTSF1, H2AC20, H2BC4, H2BC8, H2BC9, HDAC7, HDGFL3, HEG1, HLX, HMGCL, HMOX1, HNRNPA1L2, HNRNPH2, HOXC9, HPX, HSD11B1L, HSDL2, HSPA2, HVCN1, HYAL1, ICA1, ICA1L, IFI27L1, IFIH1, IFITM10, IFITM2, IFITM3, IGFBP3, IGFBP5, IGFL1, IGSF22, IL17RE, IL18, IL32, INHBB, INKA1, INTS3, IP6K3, IRF7, IRX3, ITGA1, ITGA5, ITGB4, ITGB6, ITIH3, ITPR1, IVL, JAG1, JAK1, JRK, KAZALD1, KCNH8, KCNIP3, KCNJ11, KCNJ15, KCNT1, KHK, KHNYN, KIAA1217, KIF13B, KIF20B, KIF26A, KIFC3, KLF2, KLF9, KLK2, KRT16, KRT17, KRT24, KRT83, KRT86, LACTB2, LBP, LDHB, LIN52, LIPG, LONRF3, LPP, LRRC26, LRRC31, LRRC46, LTBP1, LTC4S, LXN, LYPD5, LZTS3, MAB21L4, MAFK, MAG, MAGEA11, MAGED2, MAML2, MAN1C1, MANEAL, MAP1LC3A, MAP2, MAP3K12, MAP3K3, MAPK11, MAPK8IP2, MAST1, MBNL2, MCF2L, MCM4, MCM5, MDGA1, MEGF11, MEGF6, MEMO1, METRN, METRNL, METTL27, MFSD2A, MGMT, MID1, MID1IP1, MINDY1, MKS1, MLPH, MMP24, MMRN2, MOCOS, MPST, MPZL2, MRPL19, MRPL30, MTHFD1, MUC1, MUC16, MUC19, MXRA8, MYEF2, MYH14, MYH3, MYH7B, MYL9, MYLK3, MYO1B, MYO1E, MYO7B, MYPN, MZB1, NBN, NCOR1, NCS1, NDC80, NDRG3, NDUFA3, NDUFA5, NECAB2, NECTIN4, NEDD9, NEIL1, NEO1, NEURL3, NFIB, NKAIN4, NKD1, NMRAL1, NNMT, NOL3, NPDC1, NPHP1, NR1H3, NRSN2, NT5E, NTHL1, NUAK2, NUDT22, NUDT6, NUSAP1, OPLAH, OPTN, ORM1, OSBP2, OSBPL6, OSGIN2, PABPC1L, PACSIN3, PAEP, PAM, PANX2, PAPLN, PARP14, PARP9, PATL1, PC, PCDHB2, PDCD6IP, PDE4DIP, PGGHG, PHLDA3, PIGR, PIM1, PITX1, PKD1L1, PKN3, PLAAT4, PLAU, PLCD1, PLEKHF1, PLEKHG2, PLEKHG4, PLEKHG4B, PLG, PLPP2, PLXNA2, PLXNB3, PMAIP1, PNCK, PNKD, PNRC1, POU2F3, PPFIA4, PPP1R27, PPP1R3F, PPP1R9A, PREX1, PRODH, PROM2, PROSER3, PRR15L, PRRG1, PRRG4, PRSS22, PRXL2A, PSG4, PSKH1, PSMF1, PTGS1, PTK6, PTPN14, PXDC1, PYGB, PYGL, QPRT, QTMAN, RAB26, RAB30, RAB5A, RABEP1, RAC3, RAP2B, RAPGEF3, RASD1, RASSF2, RASSF4, RASSF8, RB1, RBMX2, RCN1, RDH11, RDX, RELL2, RERG, RGL1, RGS10, RHOD, RHOQ, RIDA, RIOX1, RIPK2, RIPOR3, RNF152, RNF6, ROM1, RPL12, RPL15, RPL23, RPL26, RPL5, RPS15A, RPS27, RRAS2, RSPO4, RSU1, RTF1, RTN4RL1, S100A10, S100A3, S100A7, S100A7A, S100A8, S1PR3, SAA1, SACK1A, SAV1, SCARA3, SCGB1D2, SCGB2A2, SCN8A, SDC3, SEMA3C, SEMA6A, SERHL2, SERPINB6, SERPINE1, SH3BGRL, SH3PXD2A, SHFL, SIPA1L2, SKA2, SKIL, SLC15A1, SLC16A9, SLC1A3, SLC24A1, SLC25A27, SLC29A2, SLC2A10, SLC2A4RG, SLC33A2, SLC44A2, SLC4A11, SLC52A1, SLCO3A1, SLFN11, SLFN5, SLU7, SMC2, SMIM1, SMOC1, SNCG, SNED1, SNX16, SOHLH1, SOX9, SP100, SP6, SPATS2L, SPDEF, SPDYC, SPECC1, SPEG, SPRY4, SPTA1, SRI, SRPK3, SRRM3, ST6GALNAC4, ST6GALNAC6, ST8SIA1, STAC2, STAT5A, STC2, STEAP4, STOM, STX1A, STX1B, STX7, STXBP1, SULT1A1, SULT1A2, SULT4A1, SUOX, SVEP1, SYT12, TACC1, TAF1B, TANGO6, TAOK3, TBX10, TBX3, TCEAL4, TCIM, TCOF1, TCTN1, TEAD1, TEAD2, TEX30, TFAP2B, TFF3, TFPI2, TGFB3, TGFBR1, TGIF1, TGM5, THEMIS2, THNSL2, THOC7, THRSP, TLN2, TM4SF1, TMEM125, TMEM131L, TMEM14A, TMEM230, TMEM231, TMEM235, TMEM8B, TMPRSS6, TMT1A, TMX1, TNFAIP3, TNFRSF10A, TNFRSF10B, TNFRSF11A, TNFRSF21, TNIP1, TNS4, TOGARAM2, TP53, TPM1, TPM4, TPMT, TRAM1, TRIB2, TRIM29, TSPAN2, TSPAN9, TUBB2A, TUBB6, TULP2, TUT7, TXNIP, TYRO3, UBA7, UBAP1L, ULK3, UNC5B, USP5, UTP4, VAMP5, VEGFB, VGLL1, VPS35, VTI1B, WBP1, WIPF1, WLS, WNT11, XAGE2, XIAP, YES1, YPEL5, YWHAZ, ZAR1L, ZBTB10, ZDHHC4, ZFAND2B, ZFP36L2, ZGPAT, ZMAT1, ZMAT3, ZNF10, ZNF25, ZNF329, ZNF444, ZNF462, ZNF503, ZNF514, ZNF577, ZNF583, ZNF586, ZNF619, ZNF648, ZNF695, ZNF703, ZNF706, ZNF771, ZNF775, ZNF862, ZSCAN30, ZYX

Column: mmc2.xlsx-Fig_S4_231-NC_vs_231-OE_x000a_RNA-se-gene_name
Genes (751): A2ML1, AACS, ABCA4, ABCC11, ABCC12, ABCC3, ABCG1, ABHD15, ABHD4, ACADL, ACHE, ACKR2, ACOX1, ACP2, ACSF3, ACSL5, ACTG1, ACTN1, ACVR2B, ADCY5, ADGRG2, ADGRL2, ADHFE1, ADORA1, AEBP1, AGAP3, AIF1L, AIG1, AKR1B1, ALDH1A3, ALPP, ANGPTL4, ANK2, ANK3, ANKDD1A, ANKRD46, ANXA1, ANXA11, ANXA3, ANXA8, ANXA8L1, ANXA9, APCDD1, APOL3, APOL6, ARHGAP28, ARHGAP40, ARHGAP5, ARHGDIB, ARHGEF16, ARHGEF2, ARID5B, ASF1A, ASL, ASRGL1, ASS1, ATAD3C, ATF3, ATG9B, ATP1A3, ATP2B1, ATP5MF, ATP6V0A1, ATP6V1B2, ATP6V1C1, ATP6V1G1, ATP8A1, AURKC, AZIN1, B4GALNT3, BATF, BBS5, BCAS4, BCL2L11, BEX2, BFSP1, BHLHE40, BICD2, BLNK, BMP1, BMP3, BMPR2, BOK, BORCS7, BPGM, BTBD19, BTN3A2, C11orf86, C12orf57, C19orf33, C1QTNF1, C1QTNF6, C20orf204, C2CD2L, C4BPB, CA9, CACNG4, CALD1, CAMP, CANX, CAPN8, CAPNS1, CASP14, CAV1, CAVIN1, CBS, CCDC146, CCDC3, CCDC71L, CCDC9B, CCNE1, CD163L1, CD22, CD44, CD47, CD81, CD99L2, CDCA4, CDH5, CDK5RAP3, CDKN2AIP, CDKN3, CEBPD, CELF3, CELSR2, CEMIP2, CFL2, CHAC2, CHLSN, CHODL, CHST3, CILK1, CIRBP, CIROZ, CKAP2, CLDN1, CLEC18B, CLIC4, CNNM2, COL12A1, COL13A1, COL16A1, COL18A1, COL4A2, COL5A1, COL5A2, COL9A2, COX10, COXFA4L2, COXFA4L3, CPAP, CPS1, CRABP2, CRACR2B, CREB3L1, CRHR2, CRIM1, CRISP2, CRLF3, CROCC2, CSAD, CSF1R, CSF3R, CSMD1, CSPG4, CSRNP1, CTSS, CTTNBP2NL, CUEDC1, CUX1, CYB5R2, CYTH3, DAB2, DARS1, DCLK2, DCST1, DEGS2, DEPP1, DGAT2, DGKQ, DIO2, DMKN, DNAJA4, DNAJB13, DNAJC19, DOCK8, DOK7, DRAM1, DTX3L, DUSP4, DUSP6, DYNC2H1, DYSF, DZANK1, E2F5, EDARADD, EDN2, EEF1B2, EEIG2, EFEMP1, EFHC1, EGFR, EIF2AK1, EIF3E, EIF3H, EIF5B, ELAPOR1, ELF4, ELFN2, EMB, EMC2, EMC9, ENPP1, ENTPD2, ENTPD3, EP300, EPHA4, ERP27, ETS1, ETV4, ETV7, EXT1, F3, F7, FA2H, FAH, FAHD2B, FAM110C, FAM131B, FAM151B, FAM156A, FAM156B, FAM169A, FAM219B, FAM221B, FAM241A, FAM53A, FAM78A, FASN, FBLIM1, FBLN1, FBXO32, FBXO34, FCHSD2, FGD3, FGF1, FGF21, FGFR1, FKBP10, FLNA, FMNL2, FN1, FNBP4, FOLR1, FOXO3, FOXRED2, FSCN1, FSTL1, FTH1, FUT3, FXYD5, GABARAPL1, GABBR2, GABRP, GADD45G, GATA3, GBGT1, GBP1, GBP2, GCLM, GJC2, GLT8D2, GMPR2, GNA13, GNAQ, GOLGA8B, GOLT1A, GPCPD1, GPNMB, GPR161, GPR37L1, GPRC5A, GPRC5C, GRAMD1A, GRAMD1B, GRB10, GRHPR, GRK5, GSTP1, GTSF1, H2AC20, H2BC9, HDAC7, HDGFL3, HEG1, HLX, HMGCL, HMOX1, HNRNPA1L2, HNRNPH2, HOXC9, HPX, HSD11B1L, HSDL2, HSPA2, HVCN1, HYAL1, ICA1, ICA1L, IFI27L1, IFIH1, IFITM10, IFITM2, IFITM3, IGFBP3, IGFBP5, IGFL1, IGSF22, IL17RE, IL18, IL32, INHBB, INKA1, INTS3, IP6K3, IRF7, IRX3, ITGA1, ITGA5, ITGB4, ITGB6, ITIH3, ITPR1, IVL, JAG1, JAK1, JRK, KAZALD1, KCNH8, KCNIP3, KCNJ11, KCNJ15, KCNT1, KHK, KHNYN, KIAA1217, KIF13B, KIF20B, KIF26A, KIFC3, KLF2, KLF9, KLK2, KRT16, KRT17, KRT24, KRT83, KRT86, LACTB2, LBP, LDHB, LIN52, LIPG, LONRF3, LPP, LRRC26, LRRC31, LRRC46, LTBP1, LTC4S, LXN, LYPD5, LZTS3, MAB21L4, MAFK, MAG, MAGEA11, MAGED2, MAML2, MAN1C1, MANEAL, MAP1LC3A, MAP2, MAP3K12, MAP3K3, MAPK11, MAPK8IP2, MAST1, MBNL2, MCF2L, MCM4, MCM5, MDGA1, MEGF11, MEGF6, MEMO1, METRN, METRNL, METTL27, MFSD2A, MGMT, MID1, MID1IP1, MINDY1, MKS1, MLPH, MMP24, MMRN2, MOCOS, MPST, MPZL2, MRPL19, MRPL30, MTHFD1, MUC1, MUC16, MUC19, MXRA8, MYEF2, MYH14, MYH3, MYH7B, MYL9, MYLK3, MYO1B, MYO1E, MYO7B, MYPN, MZB1, NBN, NCOR1, NCS1, NDC80, NDRG3, NDUFA3, NDUFA5, NECAB2, NECTIN4, NEDD9, NEIL1, NEO1, NEURL3, NFIB, NKAIN4, NKD1, NMRAL1, NNMT, NOL3, NPDC1, NPHP1, NR1H3, NRSN2, NT5E, NTHL1, NUAK2, NUDT22, NUDT6, NUSAP1, OPLAH, OPTN, ORM1, OSBP2, OSBPL6, OSGIN2, PABPC1L, PACSIN3, PAEP, PAM, PANX2, PAPLN, PARP14, PARP9, PATL1, PC, PCDHB2, PDCD6IP, PDE4DIP, PGGHG, PHLDA3, PIGR, PIM1, PITX1, PKD1L1, PKN3, PLAAT4, PLAU, PLCD1, PLEKHF1, PLEKHG2, PLEKHG4, PLEKHG4B, PLG, PLPP2, PLXNA2, PLXNB3, PMAIP1, PNCK, PNKD, PNRC1, POU2F3, PPFIA4, PPP1R27, PPP1R3F, PPP1R9A, PREX1, PROM2, PROSER3, PRR15L, PRRG1, PRRG4, PRSS22, PRXL2A, PSG4, PSKH1, PSMF1, PTGS1, PTK6, PTPN14, PXDC1, PYGB, PYGL, QPRT, QTMAN, RAB26, RAB30, RAB5A, RABEP1, RAC3, RAP2B, RAPGEF3, RASD1, RASSF2, RASSF4, RASSF8, RB1, RBMX2, RCN1, RDH11, RDX, RELL2, RERG, RGL1, RGS10, RHOD, RHOQ, RIDA, RIOX1, RIPK2, RIPOR3, RNF152, RNF6, ROM1, RPL12, RPL15, RPL23, RPL26, RPL5, RPS15A, RPS27, RRAS2, RSPO4, RSU1, RTF1, RTN4RL1, S100A10, S100A3, S100A7, S100A7A, S100A8, S1PR3, SAA1, SACK1A, SAV1, SCARA3, SCGB1D2, SCGB2A2, SCN8A, SDC3, SEMA3C, SEMA6A, SERHL2, SERPINB6, SERPINE1, SH3BGRL, SH3PXD2A, SHFL, SIPA1L2, SKA2, SKIL, SLC15A1, SLC16A9, SLC1A3, SLC24A1, SLC25A27, SLC29A2, SLC2A10, SLC2A4RG, SLC33A2, SLC44A2, SLC4A11, SLC52A1, SLCO3A1, SLFN11, SLFN5, SLU7, SMC2, SMIM1, SMOC1, SNCG, SNED1, SNX16, SOHLH1, SOX9, SP100, SP6, SPATS2L, SPDEF, SPDYC, SPECC1, SPEG, SPRY4, SPTA1, SRI, SRPK3, SRRM3, ST6GALNAC4, ST6GALNAC6, ST8SIA1, STAC2, STAT5A, STC2, STEAP4, STOM, STX1A, STX1B, STX7, STXBP1, SULT1A1, SULT1A2, SULT4A1, SUOX, SVEP1, SYT12, TACC1, TAF1B, TANGO6, TAOK3, TBX10, TBX3, TCEAL4, TCIM, TCOF1, TCTN1, TEAD1, TEAD2, TEX30, TFAP2B, TFF3, TFPI2, TGFB3, TGFBR1, TGIF1, TGM5, THEMIS2, THNSL2, THOC7, THRSP, TLN2, TM4SF1, TMEM125, TMEM131L, TMEM14A, TMEM230, TMEM231, TMEM235, TMEM8B, TMPRSS6, TMT1A, TMX1, TNFAIP3, TNFRSF10A, TNFRSF10B, TNFRSF11A, TNFRSF21, TNIP1, TNS4, TOGARAM2, TP53, TPM1, TPM4, TPMT, TRAM1, TRIB2, TRIM29, TSPAN2, TSPAN9, TUBB2A, TUBB6, TULP2, TUT7, TXNIP, TYRO3, UBA7, UBAP1L, ULK3, UNC5B, USP5, UTP4, VAMP5, VEGFB, VGLL1, VPS35, VTI1B, WBP1, WIPF1, WLS, WNT11, XAGE2, XIAP, YES1, YPEL5, YWHAZ, ZAR1L, ZBTB10, ZDHHC4, ZFAND2B, ZFP36L2, ZGPAT, ZMAT1, ZMAT3, ZNF10, ZNF117, ZNF25, ZNF329, ZNF444, ZNF462, ZNF503, ZNF514, ZNF577, ZNF583, ZNF586, ZNF619, ZNF648, ZNF695, ZNF703, ZNF706, ZNF771, ZNF775, ZNF862, ZSCAN30, ZYX

Column: mmc2.xlsx-KCNJ15_Co-IP_x000a_TAP_MS-Gene_Name
Genes (233): ABCA13, ABCC2, ACAA2, ACACA, ACACB, ACADVL, ACLY, ACTA1, ACTB, ACTC1, ACTG1, ACTN1, ACTN4, AGPAT1, AK9, ALB, ALDH1A1, ANXA1, APOA4, ARF4, ARHGAP30, ARHGEF17, ATP1A1, ATP1A4, ATP2A3, ATP2B2, ATP5F1A, ATP5F1B, ATP6V0A1, ATP6V0D1, ATP6V1A, ATP6V1B2, ATP6V1C1, ATP6V1D, ATXN10, BBS10, BRSK1, BRSK2, BYSL, C4A, C4B, CALML5, CCT3, CCT7, CELF4, CLTC, COPG2, CREBZF, CSNK2A1, DALRD3, DCD, DDOST, DDX39B, DDX52, DHRS4, DLD, DLST, DNAAF1, DNAH14, DNM1, DNM1L, DSP, EEF1A1, EEF2, EFL1, EHD1, EIF4A1, EIF4A2, EMC3, EML6, ENO2, ETF1, ETFB, EZR, FLG2, GABRB1, GABRB3, GAPDH, GAS2L1, GBE1, GLUD1, GNA13, GNB3, GPD2, GRAMD4, GSK3B, GSPT1, GSPT2, H2BC1, H4C1, HADHA, HKDC1, HSP90AA1, HSP90AB1, HSP90B1, HSPA2, HSPA5, HSPA8, HSPA9, HSPD1, IFIT1, KCNQ3, KEL, KPRP, KRT1, KRT10, KRT14, KRT16, KRT2, KRT4, KRT5, KRT6A, KRT76, KRT77, KRT9, MDH2, MGAT4B, MICALL1, MICALL2, MRPS33, MSN, MTMR14, NDUFS1, NDUFS2, NDUFV1, NFASC, NFX1, NOP56, OSBPL9, PABPC1L, PC, PGS1, PHB1, PHB2, PMPCB, POSTN, POTEE, PPP1CA, PPP1CB, PPP1CC, PPP2R1A, PRDX2, PREPL, PRPF8, PRPS1, PRPS1L1, PRPS2, PSMC3, PSMD7, PTPMT1, PTPRR, RAB11B, RAB2A, RAB3B, RAB3C, RAB5B, RAB7A, RDH12, RDX, RGS6, RHOA, RHOBTB2, RHOC, RIT1, RNF139, ROS1, RPL10, RPL10A, RPL10L, RPL12, RPL18A, RPL23, RPL3, RPL30, RPL31, RPL35, RPL7, RPL9, RPLP0, RPN1, RPS13, RPS18, RPS23, RPS26, RPS27A, RPS3, RPS5, RPS8, RPS9, RTN3, RYR3, S100A7, SDHB, SEC61A2, SEPTIN5, SERPINA12, SGPP1, SIGIRR, SLC25A12, SLC25A31, SLC25A4, SPATA1, SPEG, SPTBN1, ST7L, STT3B, STXBP1, SUB1, SYT1, TBC1D31, TECR, TG, TJP3, TMEM176B, TNS3, TTLL10, TUBA1C, TUBA3C, TUBB2A, TUBB2B, TUBB4B, TUFM, TXN, UBA52, UBB, UBC, UBE3B, UGGT2, VCP, VWCE, XPO4, XPO5, YWHAE
